Paper: PMC2447744
Gene lists read by software from the paper's tables and supplementary files (Rummagene). Names were converted to human gene symbols, whatever the organism studied; row order is not kept.

Column: gkn300.nxml--TF_name_in_TRANSFAC
Caption: in liver-specific gene activation, are shared by both the new and the previous analysis (**Table 1**)  List of TFs with the highest importance found in regulatory elements detected by the DiRE server to be associated with liver up-regulation of 300 mouse genes (Figure 1)COUPHNF1HNF4/ HNF4ALPHAPAX4PPARDR1TAL1FXRIR1SF1
Genes (8): DR1 HNF1A NISCH NR1H4 PAX4 PPARA SF1 TAL1
